Paper: PMC7924298
Gene lists read by software from the paper's tables and supplementary files (Rummagene). Names were converted to human gene symbols, whatever the organism studied; row order is not kept.

Column: nihpp-2020.10.28.20221804.nxml--Variants_included_in_burden_test
Caption: the 14 genes, only two genes had a nominal significant association: STAT2 and TLR7 (**Table 2**)  Association between the phenotype COVID-19 positive and hospitalized (cases) vs COVID-19 negative or unknown (controls) and 14 genes related to interferon signaling that were recently reported to contain rare (MAF<0.1%), deleterious variants in patients with severe COVID-19 [14, 23]pLoF, MAF<0.1%IFNAR2IKBKGIRF3IRF7IRF9STAT1STAT2TBK1TICAM1TLR3TLR7TRAF3UNC93B1pLoF or missense predicted deleterious, MAF<0.1%
Genes (13): IRF3, IKBKG, TRAF3, UNC93B1, IRF7, IFNAR2, TLR3, STAT1, IRF9, TLR7, TICAM1, TBK1, STAT2
